Paper: PMC5437008
Gene lists read by software from the paper's tables and supplementary files (Rummagene). Names were converted to human gene symbols, whatever the organism studied; row order is not kept.

Column: 41598_2017_2296_MOESM5_ESM.xls-Sheet1-Table_S-7_Genes_included_in_the_cytokine-cytokine_receptor_pathway_out_of_analysis_of_combined_public_datasets
Caption: test against the KEGG database. The Cytokine-Cytokine receptor interaction (Holm-Bonferroni P = 1.45E-04; Table **S7**)  Table S7
Genes (156): IL5RA, IL7, IL15RA, IL15, TNFRSF10C, IL12A, CCL17, IL12B, MET, XCL1, TNFSF4, IL1A, FLT3, FAS, CCR5, CD70, INHBA, CXCL12, TGFBR2, EPO, IL19, IL12RB2, EDAR, FLT1, CXCL11, IFNA10, BMPR2, AMH, CSF1R, IL18R1, IL11RA, TNFSF14, IFNGR2, ACVR1, IL9R, PRLR, IL17RB, CCL2, TNFRSF17, PDGFC, TGFB2, TNFRSF8, CX3CL1, KIT, IL22RA1, CCR6, IL10RA, IL2, CSF2RA, CCL7, CSF3R, LTB, TNFSF15, IL2RG, CCL22, TNF, IL18, TNFRSF10B, CD27, TNFRSF1B, CCL21, TGFB1, KITLG, ACVR1B, PDGFRA, BMP7, CCL11, IL10, IL1R1, IL6, IFNGR1, CXCR4, LIFR, IFNG, LTBR, IL1RAP, CSF1, CXCL2, CCL20, CLCF1, TNFRSF21, ACVR2A, CD40LG, IFNA5, KDR, TNFSF10, VEGFC, CCR9, CCR1, CSF2RB, EGF, CXCL3, IL23A, IL7R, IL13RA1, CXCL6, IFNAR2, CCL19, OSMR, IL17RA, IFNA16, LTA, VEGFB, IL24, IL1B, FASLG, GHR, CXCL8, CX3CR1, TNFSF11, TNFRSF25, IL6ST, BMP2, CCL4, IL21R, TNFRSF12A, CXCL1, EGFR, IL6R, TNFRSF11B, TNFRSF14, CCL13, TNFSF9, INHBB, TNFRSF9, IL20RA, CCL18, IL2RB, PDGFRB, CXCL5, HGF, CXCL10, ACVR2B, LEPR, TGFB3, EPOR, TNFRSF11A, IL1R2, IL4R, LIF, BMPR1A, CCL8, IFNA7, PDGFB, FLT3LG, IL18RAP, IL10RB, CXCL9, CCL5, TNFRSF1A, VEGFA, CD40, CXCL13, BMPR1B, CXCL14, CCR7

Column: 41598_2017_2296_MOESM3_ESM.xls-Sheet1-Table_S-5_Genes_included_in_the_cytokine-cytokine_receptor_pathway
Caption: associated to high PSAT1 expression: cytokine-cytokine receptor interaction (P = 0.001; Fig. 3A; Table **S5**)  Table S5
Genes (213): CXCL2, CCL27, TGFBR1, TGFB3, BMPR2, EGF, EDA, TNFRSF1A, EGFR, IL22, CXCL10, CSF3R, FLT3LG, PRL, IFNA17, CCR3, IL1R1, CSF1R, LEP, IL15RA, IFNAR2, CCR9, CD40, CXCL5, IL10RA, IL1R2, XCL2, CLCF1, KITLG, IL19, BMPR1B, IL6ST, FASLG, EPO, CCL16, IL12RB1, KDR, CNTF, ACVR1, IFNGR1, IL26, CCL19, PRLR, CCL21, FLT4, BMP2, IL2RA, IL23A, CSF2RA, CXCR3, CCL28, CCL13, FLT1, CCL4, FLT3, CXCL6, CXCL1, KIT, IL11, TNFSF14, IFNA2, IFNA7, CTF1, IL18RAP, INHBC, TNFSF9, PDGFRA, OSM, IFNG, IL6R, MPL, IL1A, CX3CL1, IL18, TNFRSF10B, CXCL8, FAS, CXCL11, VEGFC, TNFRSF25, IL22RA2, CD40LG, CSF2RB, IFNA6, TNFRSF11A, CCR1, EDAR, CCL24, LIFR, CCR4, LIF, TNFSF4, CCL26, CXCL9, IL12B, TNFRSF8, XCR1, IL21, CXCL12, CCR6, IL5RA, IFNA13, TNFRSF11B, CCL23, CXCL16, LTB, VEGFB, IL20RA, TNFRSF10A, IL9, LTBR, HGF, AMH, CSF1, IL10RB, TNF, IFNA10, CXCL14, NGFR, IFNA1, IL10, TNFRSF14, TSLP, CCR8, TNFRSF9, IL4, INHBE, CCL5, IL11RA, IL6, IFNB1, TNFRSF18, CCL2, TNFRSF10D, IL15, PPBP, TNFSF8, CCL20, IFNA8, GHR, IL4R, INHBB, CCL7, TNFRSF1B, ACVR2B, TNFRSF19, BMP7, CCR5, CXCL13, CCL11, XCL1, IFNA5, TNFSF13B, IL7R, INHBA, IL1RAP, OSMR, IL3RA, TNFSF10, IL12RB2, TNFSF15, IL2, IL21R, GH2, IL23R, IFNA16, IL17B, TGFBR2, BMPR1A, IFNA4, CXCL3, TGFB2, CCL8, TNFRSF4, IL20, IL2RB, PDGFB, IL18R1, LEPR, PF4, CX3CR1, CCR7, IL24, TNFSF11, IL13RA1, IFNGR2, GDF5, EPOR, MET, PDGFC, TNFRSF21, IFNAR1, ACVR1B, TNFRSF12A, CCL22, IL13, EDA2R, TNFRSF17, CCL17, CNTFR, IL2RG, CXCR6, ACVR2A, PDGFRB, TGFB1, IL1B, IL22RA1, IL12A, LTA, CXCR4, IL7, CCL18, TNFRSF13B

Column: 41598_2017_2296_MOESM4_ESM.xls-Sheet1-Table_S-6_Genes_included_in_the_JAK-STAT_pathway
Caption: 0.001; Fig. 3A; Table S5 and JAK-STAT signaling (P = 0.004; Fig. 3B; Table **S6**)  Table S6
Genes (135): LIFR, PIK3R2, SOCS2, IL4R, IL2RG, PRLR, SPRY3, IL24, TYK2, CBL, STAT5A, STAM2, CSF3R, IFNA10, CCND1, PIK3CA, IL20RA, IL22, IL2RA, STAT4, IL12B, IFNA7, SPRED2, GRB2, CREBBP, STAM, SOS2, MPL, AKT2, IL7, LEP, PTPN11, IL12A, IL19, IFNA8, IFNGR1, PIK3R3, CCND2, CSF2RB, SPRY1, IFNB1, IFNAR1, IL10, PIM1, BCL2L1, PIAS1, SOS1, IL2, EP300, LIF, IL22RA1, SOCS1, PIK3CD, IL21R, IFNA5, IL10RB, IL12RB1, STAT2, PIK3R1, STAT5B, AKT1, IL4, IL13RA2, CISH, STAT1, CCND3, CBLC, IL7R, IFNA4, IFNAR2, OSMR, IL20, IL6ST, CTF1, IL10RA, PIK3CB, CLCF1, IL5RA, SPRY4, IFNG, PIK3CG, IL23R, SOCS5, IL6, IL21, IFNA13, IFNA6, STAT6, TSLP, STAT3, MYC, IL26, JAK3, IL13, IL11RA, SOCS4, CBLB, IL15RA, LEPR, PTPN6, GH2, SOCS3, PIAS3, IL3RA, EPO, IL9, CSF2RA, IL6R, IFNA2, CNTF, PIAS2, IFNA17, IL11, PRL, OSM, IFNGR2, SOCS6, IL23A, IL22RA2, AKT3, SPRY2, EPOR, IFNA1, GHR, IFNA16, PIAS4, CNTFR, PIK3R5, IL12RB2, IL15, JAK2, SPRED1, IL2RB, JAK1, IL13RA1

Column: 41598_2017_2296_MOESM6_ESM.xls-Sheet1-Table_S-8_Genes_included_in_the_JAK-STAT_pathway_out_of_analysis_of
Caption: 1.45E-04; Table S7 and Fig. S3A and Jak-STAT signaling (Holm-Bonferroni P = 1.75E-07; Table **S8**)  Table S8
Genes (97): LIFR, IL2, PIK3R3, LIF, IL21R, SOCS1, PTPN11, OSMR, IFNA16, PIK3R1, EPO, IL19, PIAS1, STAT1, IL10, PRLR, PIK3CA, SOCS6, BCL2L1, SPRY4, IL6R, CCND1, IL10RA, JAK2, LEPR, IL4R, CSF2RA, IL11RA, IL2RB, IL12A, PIAS3, IL24, EP300, TYK2, IL7R, IL20RA, IFNAR2, CBLB, PIK3R2, GRB2, PIK3CD, PTPN6, IL15RA, CCND3, PIM1, STAM, STAT6, SPRY1, STAT3, STAT5A, PIK3CB, SOCS5, IL5RA, EPOR, SOCS3, STAT2, SPRY2, IL23A, IFNGR1, SOS1, IFNGR2, IFNA10, IL2RG, IFNG, PIK3R5, IL13RA1, IL7, JAK1, PIAS4, PIAS2, MYC, IRF9, IL10RB, STAM2, CISH, CSF2RB, CCND2, AKT1, AKT3, IL6ST, IL12RB2, SOS2, STAT5B, STAT4, IFNA5, CREBBP, IL12B, GHR, CSF3R, IL15, SPRED2, SOCS2, IL22RA1, IL6, IFNA7, IL9R, CLCF1

Column: 41598_2017_2296_MOESM2_ESM.xls-Sheet1-Table_S-4_Genes_included_in_the_Glycine_Serine_and_Threonine_metabolism_pathway
Caption: Table S3. As expected, the serine, glycine and threonine metabolism (P < 0.001; Table **S4**)  Table S4
Genes (42): MAOA, HSD17B12, CHKB, ALAS2, GATM, PSPH, AMT, HSD3B7, AOC2, GAMT, PEMT, CHKA, PHGDH, BHMT, GCAT, SHMT1, RDH12, RDH13, SDS, RDH11, PSAT1, GNMT, DMGDH, AOC3, SHMT2, DLD, CTH, DAO, RDH14, ALAS1, MAOB, CHDH, SARDH, SARS2, AGXT, PISD, TARS1, PIPOX, GLDC, CBS, AGXT2, AKR1B10
